Source: Rummagene, which extracts columns of genes from supplementary tables. Genes are given as human symbols even where the study used another organism, and not in the table's order.

Genes (1485): MOAP1 THOC7 LRRTM3 AP1S1 KLC4 ESRRA ARMC5 ANKRD29 CHM BSCL2 CDIP1 DYNC1H1 C17orf107 LYRM7 KLHL3 UCK2 FBLN7 SLC2A11 ACE STRBP WNK2 ARIH2 FAM78B NEFH KREMEN2 DNAJA2 DCTN2 RBFOX1 FLRT3 MEF2C GABRD ANO5 LZTS1 SELENOI RPS6KL1 PSMG1 PPP1R13B FARSA LYPD5 FHL2 SERP2 AFF2 ADAM22 MRPS30 SLC38A5 TSPYL1 CIBAR1 PPM1J SCN4B DCUN1D4 OSBPL6 SPINDOC MAGEF1 ANAPC1 IGLON5 TUBA1B ASPNAT NAP1L2 ANKMY2 CCDC13 UBL4A RALGPS1 CCDC157 CDH22 FAM131A P4HTM BTBD10 MAP1LC3A SCN1B ATP6V1E1 KCNS1 ACBD6 RAPH1 CEP250 NXPH4 PRSS27 PODXL2 POP7 AKR1E2 DTD1 ZSCAN1 VDAC1 VSNL1 CAMKK2 MYADML2 MAPK6 PVR ANKRD34A KLHDC2 CAAP1 SEMA6C HMOX2 C1orf216 CDKL1 ARPP21 ETV4 FBXO16 PHAX CDYL2 HECW1 OCIAD2 EPS15L1 TOX2 ELOVL4 SPHK2 RGS6 MTFP1 SAMD10 CACNG8 SRCIN1 THYN1 PBX1 NOC2L FSD1 CYRIA SLC27A4 GABRG2 C6orf136 MOCS3 TCHH EMX1 DALRD3 DCUN1D2 RETREG2 SH3RF2 GABRA1 BICDL2 CKB ETV5 KIFAP3 KCNIP3 SV2B CITED2 TRAPPC14 UBL7 DCLK1 DDX1 ABCC5 NAPG TMEM250 EDN3 ABTB1 RWDD2A DLGAP2 AFG3L2 ZMAT4 MARK2 CFAP410 CABP1 NAPA FAM81A EFCC1 ACTR3B KIF21A TDRKH SPTBN2 SETBP1 PRSS16 POU6F2 NLE1 MDH1 RASGRP1 NEUROD6 NUDCD3 CPT1C SLC22A17 B9D2 TMEM266 SEMA6D CPNE9 KCTD1 PPP2R2D CDH6 MIOS INPP5A LRRC4 ST3GAL6 NUS1 DDX51 CLTB KCNA2 ANKRD39 ATP1A1 PDZD7 ABTB3 IQSEC1 EIF4E1B ZNF398 EIPR1 KIFC3 GLB1L2 SLC26A8 COL26A1 DYNLL2 ADPRHL1 SEZ6L2 ENO2 AKAP1 USP19 BASP1 CEP72 GPRASP2 PARD6A COLQ GDPD1 TSPAN5 CACNA2D2 PRPF19 VPS36 RNASEH1 REPS2 STXBP5L VGF KCNAB1 FRS3 ZFP1 ATP2B2 KCTD8 HUNK VXN BEAN1 ARMC7 DRC4 CLEC16A CACNA1A ATP6V0E2 RPS6KA4 SRRM3 RIMKLA TFB1M FAM234B PRKCE PKNOX2 EPHA5 NOXA1 BEND5 NKD2 RARA TNFRSF18 ENSA ZBTB11 PARM1 KLHDC3 FBLL1 COX5A LRFN4 ROGDI GALNT17 PPP3CA RNF208 GRIN1 GLS2 SSX2IP KCNC3 NAGPA DCAF6 CHGA KCNG2 PPL NDUFAF4 MAPRE3 ITPKA FBXL15 CCDC136 MATK NDUFS2 CACNA2D1 DYNLT2B YPEL5 LRATD1 PKDCC SPDYE3 GOT1 SPIN2B DNAJC5 STAMBPL1 MYEF2 C1orf115 LKAAEAR1 CACNB3 BORCS8 ZNF48 TRIM23 TTBK2 ETS2 ARPP19 PEX11B BMERB1 ATG16L1 ZNF689 DUSP6 SGSM1 QPCTL LEO1 RASGRP2 DAPK3 OGDHL ZDBF2 ACAT2 CAMK4 UBQLN4 ZNF707 GGT7 AJAP1 CCDC184 HCN1 PAK1 CD160 PHACTR1 H4C5 EPOP ACLY RASL11B MCM4 SHROOM2 PPFIA3 KCNAB3 SIMC1 MORN3 GPR162 PGAM5 EIF4A2 LRWD1 TAMALIN PNKD MADCAM1 VPS51 EXD3 TMEM151B ZNF839 EPHB6 DNM1L SFXN1 VPS13A IGSF8 ZFR2 NOS2 PLXDC1 GPI TESC RAB11FIP3 KLHL22 CACNB4 RAB6A DNAJC27 MED6 ZNF280B EMC1 HARS1 RAB40C OXR1 BRF1 FNDC5 ITGA11 PICK1 TMEM145 NKRF ANK1 NELL1 PCNP LAMTOR3 MCRS1 CNKSR2 KRT222 NOL6 C11orf68 HSPA12A LNP1 CAMK2B PPP6R2 TECPR1 DIRAS1 ZNF385B ZNF821 CFAP20 ENC1 SPG7 SETD1A NUAK1 MAPK13 KIFC2 IGFBP2 STPG1 ORC5 TEDC2 SNCB BTBD8 EPHB3 NGEF TUBGCP6 TAF4B BAG5 MAD1L1 HNF1A CA4 MANBAL ATP1B1 ZFYVE19 PIK3CB ISCU KLC2 SDHA RTN3 OCEL1 CCM2 REEP1 OSCP1 HRC LIAT1 TUBA4A MRPS17 IQSEC3 SLC35F3 GPRIN1 SSTR2 TRIM11 STAT4 RAMACL RTN2 DIRAS2 SCN1A NRG1 RABL2B UBXN6 NAB2 KCNQ5 CPLX1 KIF9 VIPR2 PPP2R5B PDZD4 ARPC5L CHRM1 RSPO2 METTL13 CERT1 NECAB3 RMP64 PPME1 STS KCNIP2 FAM110A PRKAR2B C1QTNF4 GSS KCNC2 SERTAD4 PITHD1 KCNS2 CKMT1A C6orf120 FASTK PSMG3 PRICKLE1 ST3GAL3 VAMP1 GSTA4 KCNJ4 RPP25 POU3F1 SLC25A44 RASD2 SLC17A6 CAMTA2 IDH3B SYT5 TRIM58 USF1 RPRD1A ADRA1D FABP3 DCAF8 RRP1 GJC1 GRIPAP1 CCDC85B ATP5F1A SEMA7A MIGA2 LYSMD4 MOB4 NIPSNAP1 CCDC32 KCNIP4 MYOZ3 NEFL PCMT1 LYNX1 EGFL7 ERLEC1 AHNAK2 SYNDIG1 NCALD ATCAY ATP2B3 THOC3 TOMM40 GABRA4 PIP4P1 ARMC1 PDP1 CORO6 SLC25A40 SLC37A1 NECAB1 ENTREP2 NAP1L5 OSBP2 SNAP91 SNX25 MIA3 FMN1 BCL11A GRK2 SLC7A4 CHRNA2 SLC1A6 MORF4L2 SOHLH1 PAK5 USP33 BMAL1 PTGES2 SCG5 ATR METAP1 PDIK1L PRMT7 FBXW2 PRRT2 MATR3 NXPH3 SLC35F1 NOL9 TUBG1 GRK6 TEX29 DSTN TLCD3B LIMK1 NDEL1 HPCA C11orf87 TAFA5 DNAJB14 EPS15 SLC12A5 NDUFAF5 ATP6V1G2 MTCL1 PNPLA7 SPEF1 NETO2 SCARF2 GABPB1 EXOSC6 ZNF804A ASIC1 CRHR1 NIF3L1 PFKP KCNJ9 C2CD5 C17orf75 UGP2 NIPAL2 SPRYD3 EFR3A GCC2 SLC2A13 ADAM23 TMEM240 DHX36 TMED8 THY1 DMKN NME5 CACNA1I SHD PTK2B RWDD2B CAMK2G BRI3BP THOP1 ATXN7L1 CD99L2 SMIM43 PELI3 HMGCR SVOP IQCC LRRC47 VAMP2 TERF2IP MYH10 B4GALNT1 ANKRD13D ADSS2 ZNF653 ENTPD4 MICAL2 SLC35E4 SNAP25 NCKIPSD PNMA3 CDS1 KCNF1 XRCC1 SPTAN1 CORT RELL2 GALNT14 RPRML FBXL19 UBE2T ITFG2 UNC80 PPFIA4 TSNAXIP1 PCYT2 SYT4 FASTKD1 N4BP3 ZNF184 GRM7 TMEM221 RABGAP1L VSTM2L LDB2 AACS PI4KA ZMYM2 ARC CNNM1 TSLIG3C NOMO1 UQCC1 LRRC73 RCAN2 RTN4R BRD8 PLCB4 G3BP2 MYO5A PRKAG1 TMEM38A CEND1 GTPBP3 ERICH3 KDM7A GFRA2 EPN3 SPINT2 FNDC10 CALM3 MAGI3 NDUFAF6 PINK1 DLG3 ZFHX2 RGS7 PLCB1 CYP2E1 NYAP1 ELAVL4 DGAT2 CYC1 INO80B PSPC1 CORO2A LHX6 VSTM2A LRRTM1 CA7 SLC25A25 BHLHE40 ARF5 E4F1 BEX4 SDR16C5 HDIP1 CBLN4 TBKBP1 CCNO DOK4 ABHD14A ZFYVE28 TBC1D25 RARB MACROH2A2 POU6F1 SYP SLC25A12 VPS33A STK11IP SULT4A1 ZFP28 STARD4 BAIAP2L2 MYOM2 FBXW5 MBLAC1 CNST FRMPD4 UBQLN1 TRAPPC12 ISLR CRTAC1 SPAG7 MRPL2 MTPAP TRPV6 NPDC1 KHK PPP2R2C SLC9A5 NPTX1 ANKRD24 PHKG2 RPH3A ARMCX3 DCLK3 SLC29A1 NRIP3 RORA SLC33A2 SBK1 ALDH1A3 HIVEP2 EVPL SUCLA2 BEGAIN NNAT DDHD2 LRRC4C SLC8A1 GREM2 CIAO3 TRO LRP3 TMX3 WDR97 SPMIP6 FSTL4 ELAVL2 EXTL2 TNFRSF25 APBB1 SYT6 KCNJ12 ADD2 DLX1 RHBDL1 ST3GAL2 FBXO3 ARFGAP1 CDK5R2 NR3C2 GLCCI1 PITPNM1 PLEKHB2 PREP TCEAL2 OPA1 OCIAD1 SLITRK4 ASB13 CSRNP3 KLHL29 ENTPD6 STK39 FAXC KLHL35 RHOT2 TMEM35A SCAMP5 THEM6 EBP PPARGC1A RPUSD1 FADS6 SLC30A4 RNF123 ABHD8 IRGQ PIK3R1 ERCC3 SPTB PSEN2 TMEM25 SPNS2 MCM3AP CFAP74 SLC35D4 FNDC9 UBALD1 LARGE1 PNMA2 PPP3CB ITPR1 STMN3 APBB3 GRIP2 ZNF248 PRSS3 ANKRD54 EXTL1 MAPK9 BPNT1 SLC1A1 EIF5A2 C1orf74 IGHMBP2 HAGHL TBL1XR1 PTPRT CAMKK1 MOB2 NDN ICA1 SBNO1 HEXIM1 TRIM3 ATXN7L2 BEX2 ADARB1 FGF13 ANKMY1 KCNT1 PAFAH1B2 KHDRBS3 TLNRD1 PIGZ SNRPA1 EEFSEC PSD HYAL3 PPP2R2B SYT12 EID2B MOV10L1 NR4A2 CCSAP UBE2QL1 CBX7 SPTSSB SURF2 PRKAR1B PPARGC1B TUBGCP5 DLG4 LRFN2 HS3ST1 SMKR1 PTPN5 RND1 KIF3A DTX3 MLST8 ARHGAP39 ARHGEF11 CDH18 ORC2 UQCRC2 PJA2 LRRC45 FBXO9 GALNT9 TCEAL1 TMEM169 RNF175 TMEM121 WIPF3 PPP1R7 PLPP7 RNF220 TRIM54 ASPDH ADCK2 GDPD5 GPR12 MRPL9 KCMF1 IGSF3 PLPP6 KCNA1 PCNT PDE1B TRHDE KIAA1217 COPS7A ZNF584 CHCHD4 GRIA3 GPR158 TRIM52 CERK SH2D5 TICAM1 ATP6V0D1 MMACHC IPCEF1 CARMIL2 TBCE VPS53 CHGB SLC45A4 NPTN NDUFB3 WNT10B VKORC1L1 EGR4 RUNDC3A PEX5L FXYD7 HPRT1 CNTNAP5 P2RX6 CCKBR PPM1A EPHA10 STMN2 NREP LZTFL1 HMGB3 GNB5 KCNQ4 MPPE1 NDRG3 NTN4 SENP3 ZFYVE27 CLTC IQCE CCDC74A PPTC7 SGSM3 NDUFS1 DPP8 ATRNL1 KCNJ3 CPSF3 BMPER CALY JPH3 CSDC2 ATXN7L3 GRIN2A SCN8A ANK3 LAMB3 USP35 CTU2 PTMS PTGR3 TOLLIP AP3B2 BBS7 PCGF1 EIF4G3 PLCXD1 ELMOD1 DIPK1B PDHA1 ZNF75D SYT2 CTXN2 PRDM8 ACYP1 GABRB2 C12orf43 SLC4A1AP RGS4 ZDHHC21 TENT4A MDP1 IFFO1 NEUROD2 RHOBTB2 KCNH3 EFNA5 MFSD6 ADGRL1 SLC45A1 NPHP4 PFAS KLC1 COX7A1 ESRRG SAMD14 CHRNB2 WDR13 BRINP3 TPRG1L SNRPN GATAD2B ZNF668 RMND5B TRNP1 CYS1 NDFIP2 SCYL1 HMCES PANK4 CHML EEF1A2 PPIP5K1 TSPAN9 ATP6V1B2 RNFT2 DHPS GOLGA2 TMEM120B LRTM2 TOMM40L CCNI DNAJC11 DHX30 ELFN1 SH3GL2 MTMR6 RECQL4 GUCY1B1 MTMR4 SERINC3 ATG101 TTC9B CDK5 MAP4K2 SCRT1 ABCF3 C1QTNF2 PRRT3 RNF126 NALF1 FBXO45 EFNA3 CGREF1 MAP3K12 NAP1L3 SANBR MYO1B AMIGO1 PDE4A INSYN1 ACTR1B SHC3 HS3ST4 MKRN1 CACNB1 MCF2L VPS41 WSCD2 NR2F6 TMEM268 GNG13 DPP10 DTNB KIF17 LRRC49 SLC66A2 ACSL3 ZFPL1 BRSK1 CAMK2N1 EVL ANKRD46 PGK1 SYT3 PYM1 LMTK3 SMYD2 OSBPL1A GALE LRRC8B VWC2 PHF7 THOC5 DCBLD2 KCNS3 TRMT9B SEMA5B LNX1 ATP5F1B ANKRD42 TBCC EIF3C PCP4L1 SMARCC2 PSMD12 RUSC1 BCAS3 FEN1 DNM3 KCNV1 AMPH TMEM163 ABCG4 ECM1 KCNK1 CDK14 ABRACL DYRK1B TADA2A CTBP1 PANX2 SRP19 PPP1R3F B4GALNT3 CCDC51 KCND2 POMT1 MTUS2 RHBDL3 ZNF425 RAB37 ANAPC2 AKT3 TCEAL6 SYT7 NOMO2 RNF187 PDXP ZRANB1 ANKS3 CACNG2 ILRUN TBC1D30 SPATA2L RNF157 FAT3 KALRN CDK10 TLE5 SNX21 REEP2 SYNPO2 RAB11FIP5 SLC25A4 ACTL6B SLC2A6 SCAMP1 KAZALD1 ZBTB7A COL16A1 PCP4 FAM135B PREPL RASIP1 ABCC8 TRAP1 JAKMIP1 TRAPPC6B TSPYL5 TMEM178A PKM AP3M2 HNRNPH2 SLC6A7 CFAP263 FOXRED1 TRMU MYH7B DGKZ NOP14 NRN1 NEFM SETD4 CFAP46 SENP2 MRFAP1L1 CCK CALM1 ENDOG TMEM179 EBNA1BP2 CADPS2 GPLD1 CYTH2 BCL7A TAGLN3 MYBBP1A COX11 KCNH2 RXFP1 YPEL4 NAPB CAMK2N2 GAD2 ATG4D KCNH4 MAGEE1 ZNF25 GDPGP1 XIAP ADRB1 TSR2 IGSF21 CPAP ARL4D PEG3 RNF41 ARHGEF3 JADE1 CLVS1 PLEKHG5 PCSK1N SYNGR3 YBX2 PCSK1 GPRASP1 ARHGEF4 AGBL4 GPCPD1 PDE4D LENG9 HAS1 PRDM4 SEC23A VPS9D1 C22orf39 GABBR2 PPP2R1A MCOLN1 UBP1 RET TSNARE1 SUPT16H HNRNPUL2 MRPS25 SV2A TAF13 ARMCX4 HR AP4S1 GLT1D1 IMMT FOXP1 COPS3 PEX14 LUZP1 CEP43 PABPN1 CPSF1 RTN4IP1 TRIM35 PHOSPHO1 TIAM2 NT5M PCSK2 RIT2 SEZ6L SDAD1 ABLIM2 IPO5 PLCL2 FIBP HIPK4 ZNF786 NEURL4 MYG1 FBXW9 PFDN4 GRK5 FYRD1 HAGH TAC3 HCN2 MYPOP NPAS1 CHPF2 PLK2 VCPIP1 GOLGA7B MRAP2 NUDT19 FBXO44 TRIM37 SYMPK PNMA8B PRDM2 TMEM132E ZNF500 SPTBN4 ZNF554 HABP4 JCAD AMER3 NR1D1 GON7 SNX32 TENM2 CHD5 INA CNTNAP2 TTC39C CCAR2 CLOCK KCNB1 STX1B NGB SCN2B GTF2A1 CHRD PGP MPND C3orf18 TPBG STUB1 LRP8 ANKRD34C FITM2 TLE2 NPPC RASL10A SYT1 IFITM10 ALKBH4 APAF1 FAM117B RUFY3 PCNX2 CRELD1 CRACDL CRACD WDR7 YRDC TAF8 ZNF428 CLEC2L GNL1 ZNF365 LPGAT1 RHEBL1 ATP2C2 SUSD4 NRGN SPIDR FBXL17 PENK NUDT18 GLRB RGS12 CKMT1B RHOV INPP5J DHRS11 SNRK MZF1 MLF2 GLS MDH2 FAM216A CRH EGR1 OBI1 MIB2 GPRASP3 CRBN DRD4 SPAST STK32C GNAS CBARP PEBP1 CPLX2 FMNL1 AGK EXOC8 RIMS3 PMS1 CYB561 GPR61 UNC13A CAMK1 ZNF169 MAEA SSBP3 ANKRD2 PNKP RCOR2 ZFP90 RASL10B IFT54 PHYHIP CHN1 RNF112 KHDRBS2 FOXP2 GFOD2 KATNB1 CIDEA CAMSAP3 PPP1R12C CHAF1A JRK VPS50 KHDC1 ANXA6 MAL2 FGF9 STMN1 PRDM11 UQCRC1 TCERG1L OPRL1 TUBGCP4 RBFOX3 PXYLP1 SEH1L FAM219B KIF5C TCEAL5 BEX1 ABCB9 DECR2 PRMT8 PARP2 TSPAN13 ADCK1 NBEA TOMM22 WNT3 RFK TIAM1 PVALB IFT57 TMEM74B ARMC9 CAP2 STAC2 PPM1H TUBG2 FOCAD NINL CSMD2 SH3BGRL2 GARNL3 ULK3 TESPA1 ATP5IF1 HMGCLL1 SLC9A6 ADCYAP1 SARM1 HAPLN1 GOT2 DLK2 RALB SLC32A1 FKBP8 STAG3 ACOT7 ST6GAL2 STEEP1 IQCJ-SCHIP1 MYT1L ATP6V1A LPCAT4 LIN7B MROH1 RAB3A KCNJ11 NPM2 HLF NLK PI4K2A UCHL5 EXPH5 GAD1 GPALPP1 SLC7A8 KLHL17 CALM2 RUNDC1 ZNF513 MAST1 CFAP36 DLX6 HOOK1 ZNF483 QTGAL ADCY1 FAM13B FAM220A
Column: ncomms10717-s3.xlsx-ASD_CoexDown_M1_Gupta-Genes_belonging_to_ASD-associated_co-expression_module_M1_which_has_lower_expression_in_ASD_than_control_cortex_Gupta_et_al_2014
Caption: Supplementary Data 2Tables for all ASD-risk and ASD-associated gene sets tested for enrichment of sex-differential expression

Genes (608): BMPR2 APEH MYO16 SRPK1 CHP1 TOX3 PTPRO ZNF793 NRXN1 NOL4 SOBP EXOSC2 CBX6 DPF1 RIMS4 CAMK1D VPS25 SNTG1 B3GALNT1 TGFBR3L GARS1 RAN RPL7L1 PHKB CLYBL RDH13 SYTL2 INTS1 MARCHF11 CARM1 ABCC12 ARHGAP20 TUNAR NDUFC2 SHISA9 CNIH3 OPTN AP2B1 SERPINF1 RNF14 CFAP44 MPPED2 GALNT16 POLDIP2 WNT7B GOLT1A SPATA33 PNOC LRRC61 TMOD1 PPP2CA MAD2L1BP YWHAZ BRK1 TOR1A CCDC106 LRPPRC ABI2 LCN15 DGKE CUL5 USP7 B4GALNT4 CDCA5 TMEM70 EARS2 PRR7 LMO3 PRKCB RNF170 SCN3B MSANTD1 ERCC2 TOMM34 TRAF7 ZNF236 SLC24A3 PGM2L1 ERI3 KCND3 CACNA1F UBASH3B TUBB GALNT18 TOPBP1 CADM2 HOMER2 FAM149A RGS14 SNUPN NARF CORO1A CRIP2 PTPN3 HSD11B1L SLC2A3 PTPA LSM11 PSPN MYCBP2 MAMLD1 ZDHHC23 MBOAT7 LAMP5 CPTP CEP15 PTCHD1 CRNKL1 PRR19 PYCR3 RASGEF1A RTBDN CTSB NCOA7 TIPE1 SS18L1 CCDC43 ARHGAP26 VPS16 GPR3 ST6GALNAC6 OTUB1 STK24 STOML2 MMD NDST3 ATF7IP2 PALM GRM1 KCNQ3 TPM3 AKAP12 RUNX1T1 DGKB TDRP SLC2A8 GSG1 KCNK3 SERTM1 DENR LRRN3 TMEM229B TYW2 SLC35E1 MTHFR TMEM158 NCR3LG1 ARL14EP MON1A PCDH19 ENTPD3 TINCR WDR86 ZNF883 CBLN2 ELAPOR1 KAT2A ADRA2C TMUB2 BAIAP2 RITA1 DHDH RAB3B SLC25A23 ITGA9 CLEC4G UQCC4 ANXA11 PPEF1 FBXW7 NEXMIF MEIS3 ADISSP SLC26A4 SKAP2 CHID1 GGCT EHBP1L1 ANAPC13 TCAP FAM241B SUB1 CALB1 NAT14 LAMB1 NUDT14 FOSB SCN3A ARL4A OPA3 R3HDM1 FBXL18 TAFA1 NRXN3 C14orf132 ODF2L NRSN1 SPATS2 PROSER3 SHF SPEF2 CPNE5 TPGS2 PITRM1 PARVB LTK NAPEPLD B4GALT2 GAP43 FABP6 SMIM45 ATAD1 PDYN ALDOA PLD6 CPNE6 TUSC2 WDR82 RAE1 SYNPR ME3 SMYD3 RNF150 SNAP47 RAB24 PCLO MLIP DNAL1 METTL6 IFT27 HRK DCTPP1 UBE2V2 NLRP1 ACTN2 PWWP3B PPM1F HRH2 CKAP4 U2AF1L4 SAE1 PPP1R1A C16orf95 RLIG1 RAB9B STAU2 ARHGDIG XKR4 MAPK12 SMARCD3 RRP7A SYT17 DTX1 SENP5 LRRC2 CPNE7 OLA1 ATP6V1C1 JPT1 OBSCN HEY1 IGSF9B EXOG CTPS1 HOMER1 LIMD2 PLPPR3 TBCD RPS6KA3 CERS6 SEC16A NUDT10 CIAO1 PRPH2 IFT122 VPS37D MED9 NCAPH2 SULT1A1 P2RY11 CYLD FARSB CREG2 GABBR1 GRIK5 KCNC4 MCHR1 CCSER2 DENND5B DHX57 TMEM106C LMBRD2 TMSB10 ARFIP2 PPM1L NKIRAS1 COA7 FASTKD2 DLGAP4 GDAP1L1 GNAL RAB36 KIF12 RRP12 CDKL3 CCNDBP1 NDUFA9 TOMM70 SMUG1 CIART LGALS8 SLC25A14 PLPPR2 RGS2 ZNF827 ACP2 TRAPPC9 ERC2 TMEM130 ASPHD2 YTHDF3 PARP6 DOK6 TOGARAM1 CACNA2D3 CHMP3 MESP1 MVD MTPN SIDT1 PSMA1 DNAJC24 ARHGAP10 DDX25 KLF16 FLCN ARK2C NPM3 DNAJC30 HDGFL3 CHCHD6 CPLANE2 DDA1 DDX41 PHF23 RAB27B NRCAM CSNK2A3 STOML1 GUCA1A C19orf12 DZIP1 ABHD16B NDST2 FKBP1B AK6 METTL9 MLF1 ANO3 TOP6BL ZNF335 PNCK PTDSS1 PDE4C IPO9 MAP3K9 CALB2 DCAF11 MCTP1 OTOF ADAMTS8 RNF24 MPI RAB11A AP2M1 SRSF12 LINGO2 TLK1 GATB CFL1 IGSF22 SGTB CUX2 TRABD2A B3GALT6 TPI1 LRRC27 BTBD6 CAMK2D MLLT11 ZYG11B RTL10 KCNN1 EPB41L4B TTLL1 ETV1 PDE8B VHL ELP3 NDUFAF8 SH3KBP1 SLC4A3 RAB26 KPNA4 PRKCG NEURL1 MACROD2 ASB6 ZNF346 NECAB2 FLAD1 TMEM192 RHPN1 FKBP1A CELF4 UBA5 ATP6V1D ZMAT2 TAC1 RAC3 ORAI2 KTI12 PPP1R26 ALKBH3 LCMT1 TNFRSF14 UCHL1 TMX4 EFCAB11 RRP36 SCOC SNX10 HPCAL4 KIF3B ABCB8 PRICKLE2 GMDS GNPTAB FZD3 CA11 IL34 SSBP4 AGL MARCHF6 ZNF324 PRXL2B SLC25A11 RASGRF2 DEAF1 UBN1 RC3H2 RNF121 REEP5 CYGB NR4A3 ACTA1 HENMT1 COL23A1 ST8SIA5 DDI2 RANBP6 PNMA6F MDGA2 POLL CA10 C1orf52 ZNF440 ATP9A MYO9A USP14 SLC39A10 RBP4 LRRC56 RALGAPB LMO7 DNAJC5G HRH3 CACNG3 SH3RF3 SLC4A10 KYAT3 PIM2 ASS1 RNMT GMEB1 SNU13 TBC1D24 KCNK12 PRKCD EOLA1 CAMKV GSG1L ZNF540 GNG3 NBAS B3GNT4 BBS1 RTP5 DDX24 RASAL2 EIF2B5 TTC3 LMO4 DENND6B FKBP11 B9D1 KLHL18 CHAF1B NEDD4L RGS7BP SCN2A HDAC3 SLC35E3 ZNF587 PRKN LY6H HPCAL1 LRRTM4 WNT5B TIMM17A ACBD4 GNG4 CYCS RSPO3 ARL10 TRPM2 ZNF33B LMBR1L DAGLB EOLA2 CYFIP2 FANCA RALYL FGF12 SUMO3 GFOD1 NUDT11 ATG7 DBNDD1 AGMAT ADRA1B WDR54 FBXO31 STAP2 TMEM181 CMTR1 PCYOX1 FLVCR1 CRYM NUDT4 FLOT2 SNCG HYCC2 HBQ1 GSKIP AFAP1 PNMT AAGAB TATDN2 ASAP1 NDFIP1 PANK2 BLOC1S6 LRRC20 ZNF544 VGLL4 DZIP3 EIF4E CLBA1 AGGF1 SLITRK1 TNNT1 CNIH2 BRWD1 SYT13 ST8SIA3 CCDC24 ZMYND19 STK16 GPR26 ATP8A2 RIN1 EPN1 GNG2 TBCK NOS1AP IFT22 KCTD17 HSPA13 RYR2 RHBDD2 DUSP3 PPFIA2 HSDL1 SHC2 UBE2N FILIP1 GABARAPL1 MRPS7 DGKA LRRC14 COMTD1 GVQW3 DUSP26 ZBTB48 GRK3 ARPC2 MICU3
Column: ncomms10717-s3.xlsx-ASD_CoexUp_M6_Gupta-Description
Caption: Supplementary Data 2Tables for all ASD-risk and ASD-associated gene sets tested for enrichment of sex-differential expression

Genes (604): FBXL18 SENP5 ADRA1B NRXN1 RHBDD2 SERTM1 SERPINF1 FBXW7 LAMB1 TOMM34 MTHFR CBLN2 FASTKD2 UBN1 AP2B1 RAC3 HYCC2 RAB24 FOSB HSD11B1L FKBP1A CTPS1 RAE1 HBQ1 SH3KBP1 ZNF33B TBCK RGS2 PHKB RRP36 SLC4A3 GNAL KCTD17 SLC4A10 LMBRD2 DGKB BLOC1S6 PPM1F TPI1 DDX52 TMEM158 SLC25A11 TCAP DDX41 TMEM130 IGSF9B TMEM192 DNAL1 KPNA4 HSDL1 MPPED2 EARS2 UBE2N ZDHHC23 PCYOX1 DGKE RTL10 SPEF2 HDAC3 ST8SIA5 SLC35E1 CHAF1B MAP3K9 USP7 CUX2 SLC39A10 RNF170 RBP4 BBS1 SEC16A TATDN2 ANO3 LCN15 HPCAL1 KIF3B ZNF540 CYGB ORAI2 SKAP2 CORO1A TGFBR3L RIMS4 LMO3 CNIH2 GUCA1A CMTR1 TYW2 CIAO1 ZBTB48 B4GALT2 MDGA2 GPR26 PPEF1 MSANTD1 TIPE1 STK16 GRM1 FANCA MEIS3 NBL1 DENND5B VPS16 GGCT PANK2 PYCR3 SCN3A MPI CLBA1 MAPK12 TOX3 CPNE5 CACNA2D3 CLYBL GMEB1 P2RY11 KCND3 MMD ERC2 NECAB2 HRH3 LCMT1 CIART MED9 NCOA7 NARF GABBR1 MRPS7 FKBP1B NCR3LG1 STOML1 GATB ARHGDIG AFAP1 EFCAB11 INTS1 MYO16 PWWP3B DDX25 FLOT2 PGM2L1 KLF16 GALNT18 ZNF544 DHX57 GPR3 CAMK2D OPTN SCOC HRH2 TAF9 ZMYND19 GNG4 GDAP1L1 SS18L1 MYCBP2 EXOSC2 CCNDBP1 FZD3 NUDT11 PRKCB CHP1 CCDC106 LRRC14 EPN1 ZYG11B ANAPC13 SULT1A1 OTOF HOMER1 POLL CCSER2 PSMA1 IFT27 ST6GALNAC6 NOS1AP BAIAP2 ZNF587 SSBP4 ACBD4 KAT2A NLRP1 MON1A CACNG3 CPTP CALB2 ETV1 LRRC56 OLA1 FAM149A TRAF7 JPT1 RYR2 DBNDD1 SUB1 CDKL3 CSNK2A3 TAC1 TTLL1 B3GALNT1 BTBD6 SMYD3 MAGIX R3HDM1 MVD DENR CREG2 REEP5 NDUFC2 CACNA1F GMDS MAMLD1 FLVCR1 LRRTM4 C19orf12 NDUFAF8 COMTD1 SLC25A23 RASSF5 TIMM17A ZNF793 LINGO2 SCN2A PRKCD SIDT1 MACROD2 STAU2 TOR1A ASPHD2 CA11 CKAP4 PTPA SYTL2 STK24 RGS14 LRRN3 FBXO31 SHC2 LMO4 WDR54 ABI2 TMEM106C TUBB SLC26A4 RAB27B LSM11 PNMT SHF AP2M1 C16orf95 WDR82 C1orf52 KCNK3 DDA1 DGKA NOL4 PCDH19 SRSF12 DOK6 TRABD2A SLC24A3 FKBP11 YWHAZ LRRC2 VHL FLAD1 EIF2B5 TOP6BL HEY1 ACP2 TDRP OBSCN DZIP3 DTX1 ITGA9 ME3 HSPA13 AGGF1 KTI12 PPP1R1A APEH ARHGAP26 PRXL2B NDST3 CDCA5 CYCS SLC2A3 TAFA1 TMSB10 PPFIA2 SYNPR PTPRO FILIP1 CALB1 RPL7L1 LMO7 TNFRSF14 SNUPN PHF23 ZNF827 SGTB TLK1 TUNAR EXOG SLC25A14 SSTR3 PTPN3 WNT5B VPS37D RC3H2 DCAF11 PTDSS1 LGALS8 CHCHD6 RNF150 RDH13 CRYM U2AF1L4 SCN3B SPATA33 FGF12 GNG3 IFT22 SUMO3 PDYN CNIH3 ODF2L RASGEF1A SAE1 CA10 ERI3 UCHL1 RNF14 ZNF346 KIF12 TRAPPC9 B9D1 GOLT1A EIF4E SHISA9 SNU13 GNPTAB PRKCG MESP1 B3GNT4 RNMT IGSF22 DLGAP4 CFAP44 TRPM2 PALM PPP1R26 BRK1 ATP8A2 TPM3 ZNF335 MYO9A WDR86 PIM2 GSG1L VPS25 EOLA2 PLD6 PRR19 RRP7A ATG7 VGLL4 ADRA2C IL34 AGMAT SH3RF3 YTHDF3 RAB36 RPS6KA3 PNCK SRPK1 RAB11A SOBP CLEC4G ANXA11 RAB26 ZNF236 NUDT14 NR4A3 CTSB MBOAT7 DENND6B MAD2L1BP CYLD TUSC2 GSKIP HPCAL4 PDE4C MLLT11 NEXMIF PITRM1 ZNF324 XKR4 ASB6 CRIP2 ARL10 GALNT16 COA7 MLF1 CAMK1D HENMT1 RANBP6 LY6H B3GALT6 ALKBH3 ZNF883 ERCC2 KCNC4 MCHR1 NBAS RTBDN ABHD16B CHMP3 NAPEPLD DPF1 RGS7BP RNF24 ARK2C SLC35E3 PSPN CERS6 IPO9 SNCG NRCAM GRIK5 CEP15 RSPO3 SNX10 SNTG1 NAT14 NDUFA9 USP14 CCDC43 MCTP1 CUL5 ELP3 DNAJC30 TMUB2 RALYL BMPR2 GRK3 SMARCD3 ABCB8 TMX4 SLC2A8 ARHGAP20 TMOD1 UQCC4 NCAPH2 ACTN2 ADAMTS8 KCNK12 SMIM45 CARM1 GABARAPL1 TOPBP1 TMEM70 DUSP26 CPLANE2 PRR7 NUDT10 DNAJC24 PARVB ARFIP2 PRKN RNF121 RLIG1 RUNX1T1 PTCHD1 AKAP12 GSG1 ASAP1 RALGAPB SPATS2 COL23A1 TOMM70 OTUB1 UBASH3B KYAT3 PPM1L FAM241B POLDIP2 SYT13 PRPH2 HOMER2 NDFIP1 ABCC12 AAGAB PROSER3 ATP9A RAB9B ARHGAP10 RIN1 PALM2AKAP2 CRNKL1 TOGARAM1 STAP2 ATF7IP2 PARP6 HRK NRXN3 EOLA1 ASS1 ACTA1 TNNT1 BRWD1 NUDT4 FABP6 LRRC20 TBCD LRPPRC ELAPOR1 ZNF440 DAGLB DNAJC5G PPP2CA TMEM181 GAP43 LAMP5 SNAP47 RASGRF2 ATP6V1C1 CFL1 B4GALNT4 UBE2V2 NDST2 STOML2 LTK CAMKV SLITRK1 RRP12 ADISSP RAN NEURL1 PNOC LIMD2 FLCN EPB41L4B LMBR1L DUSP3 ZMAT2 ARPC2 PRICKLE2 TINCR CPNE7 TBC1D24 NKIRAS1 NEDD4L TPGS2 RITA1 C14orf132 CYFIP2 EHBP1L1 PDE8B CPNE6 TTC3 DCTPP1 UBA5 MLIP ATAD1 KLHL18 RAB3B LRRC61 CADM2 CELF4 MTPN TMEM229B DDX24 ARL4A PCLO OPA3 DZIP1 NPM3 ARL14EP DEAF1 CHID1 ATP6V1D DDI2 DHDH ALDOA MICU3 ST8SIA3 METTL6 ENTPD3 RASAL2 GNG2 WNT7B NRSN1 SYT17 RHPN1 SMUG1 FARSB GFOD1 CCDC24 AGL KCNQ3 IFT122 CBX6 LRRC27 METTL9
Column: ncomms10717-s3.xlsx-ASD_CoexUp_M6_Gupta-Genes_belonging_to_ASD-associated_co-expression_module_M6_which_has_higher_expression_in_ASD_than_control_cortex_Gupta_et_al_2014
Caption: Supplementary Data 2Tables for all ASD-risk and ASD-associated gene sets tested for enrichment of sex-differential expression

Genes (709): CAVIN3 FTL PLXDC2 SMIM29 DCAF13 CD99 GLIPR2 ACTG1 CREM FBXO6 NAMPT MAOB TRIM22 PTPN21 POLR2G TTC31 BCL7C SH3BGRL3 VKORC1 CFLAR MED28 TSPAN31 ZNF480 BCL3 SLC39A1 TRIM21 NR1H3 HMGB2 BIRC2 PSD4 H3-3B DYNC1I2 NHS CCND3 MFSD1 ARSA HSPB1 ZDHHC12 PYROXD2 FGFR1 PLPP5 INTS4 STYXL1 PDLIM2 MTHFD2 PTCD2 IDNK HLA-A CLN3 SEPTIN9 C1S ZFP36 STAT2 SPATA13 FAM120AOS MAP3K2 KCNJ8 IFITM3 TSPAN33 SLC7A5 PCGF5 CRISPLD2 RBPMS ASCC2 SEC11C HEBP2 CREB5 PDLIM4 HNRNPC BCL6 SNAP23 DRAM1 PRELP DIPK2B ID1 CANX SLC11A1 IFI6 RAB10 TRAF3IP2 DMPK ECHDC3 BAZ1A SBNO2 VAT1 ME1 CDKN1A GABARAP JMJD6 SLC9A9 LACTB FNDC3A STT3A ELL2 WWTR1 TGFB1I1 FAM89A ANXA1 LRRC32 DNAJB1 ZNFX1 TMCO1 IRAK4 MCL1 AGTRAP DCAKD FLNA SOCS6 POU2F2 IFI27 NPL ROM1 UNC13D SNX19 IFNGR1 SPP1 TAF10 IGFBP5 HAUS4 KHNYN AQP1 PRKX CSNK2A1 ARHGEF6 UBE2L6 DELE1 DCAF12 MAP4 SMAD2 C1R OSBPL11 PCSK5 MAPKAPK2 G6PD GYG2 INTS9 MT1M NAGA TK1 COL4A2 ZNF302 TMA16 CTSD FAM111A IFIT1 MED16 RIPK2 CTBP2 MAVS VAMP5 ITPKC PLSCR1 SCAMP3 GNA14 LSM2 BTF3 PLEKHA4 C12orf75 SMC4 GANC SELENON SORBS1 IL17RA SLC35F5 RGS3 HADH SMAD9 LTBR FHL3 PIM1 MX1 ALG12 VIM ETNK2 PHB1 FAM181A JAGN1 OAS3 TYMP ZC3HAV1 TMED10 CHSY1 SLC25A39 PIK3IP1 CCDC90B GFPT2 SMAD4 PSMB9 NIFK KCTD11 DNAJC15 CIMAP3 MVP TPST1 CBFB EMP1 PPIB TMEM260 SERTAD3 ATF7 STOM CTNS BTN3A1 CHST3 SNRPA GLIS2 COL6A2 KIAA0586 SHKBP1 TNIP2 YBX1 ACTR3 REST MDK GSTK1 CDC42EP5 PLIN3 ID3 PABPC1 MIF4GD GPC4 ALDH16A1 PGD GYG1 NRM COMMD6 CSTB UPF1 NUCB1 POLDIP3 TAP1 MOB3A EML3 RXRA HAMP KRTCAP2 SAMHD1 SF3A2 ITGB4 GALNT2 GFAP MLEC PALLD UBE2H ATOH8 PHKG1 HLA-F SP100 FRMD8 SLC49A3 MAFF FCGRT F11R TMED9 RELB HVCN1 CRLS1 PHYKPL S100A10 SLC25A1 BACE2 TPT1 CLDN5 RRAGC SEC13 OAS1 KDELR1 KCNN3 GMNN CYB5R3 LATS1 CXCL16 CDKN2A ENTPD1 ELOVL5 CCT5 ZNF766 RTF2 SDF4 COL4A1 TYK2 GUSB DHRS7 GSTP1 ZFHX3 TMEM176B STARD8 CMTM3 ALCAM CTSA TSPAN4 PIEZO1 IFNAR1 SLC12A7 GPER1 GTF2E2 ISG15 IRF7 SDCBP IMPDH2 EFNB1 SUPT4H1 H2BC5 LMOD1 PCBD1 STAT5A UBALD2 ELOA SERPINB1 TRIP10 TM9SF1 RALGAPA2 HELZ2 PPDPF PRR11 IFI16 P4HA2 ITPRIP ACKR3 TP53RK PRR14 MAD2L2 IFIT2 APOL6 MGME1 PML SERPING1 ITGB8 CACFD1 BST2 FABP5 CTSZ ISG20 SEC23B DTX3L ANO6 MYL12A HEATR5A COPZ1 TRMO LIMK2 HELZ S100A6 GNG11 POMT2 SLC8B1 CADM1 PLAUR EDEM2 TNFRSF1A LHFPL6 IQGAP1 GADD45A ATP6V1C2 ATRAID MIER1 VASP CHI3L1 GMPR SLC3A2 RPN1 RAB20 TIMP2 CALU IL6ST TRIP12 MARCHF8 ZNF561 RNASEH2A GUCD1 YIPF6 DRAM2 RNPEPL1 TXNRD1 HSP90B1 NECAP2 RELA ADGRL3 IFI35 LAPTM4A HMGN1 PREB SNX29 POR TAPT1 TAP2 BGN PYCR1 PLIN2 C5AR1 PNRC1 BAG3 PARP14 C1QL1 SERP1 ABHD4 DAD1 PGGHG PKN1 BTG1 HSF1 KIAA1958 SAP30BP DENND2B TOB2 GGT5 TMEM248 TM4SF1 HDAC7 STK38 PAK4 PTBP1 SCAMP2 IFI44L PDPN HSD3B7 STAT1 NME6 ZNF568 MARCHF3 COPS8 PARP10 SIL1 MCM5 PLCE1 PRRX1 COLEC12 CBR3 RNF103 TFG SERPINB6 ERLIN2 A4GALT JAG1 LMO2 HMOX1 LSM8 UHRF2 NELFCD LMNA TRIM47 LIMD1 CMTM6 PFKFB3 RTL8B PHF11 CRTC2 PXN TRDN SLCO4A1 MX2 YTHDF1 PLOD2 MKNK2 KATNA1 CLK3 UBE2I COTL1 JAK1 GYPC VPS35L ATL3 SURF4 EIF3H H1-2 TRIM56 MEST GLG1 BCO1 GLMP B4GALT4 PLAAT4 TRIM27 LAMC3 GMFB TSPAN11 HSPA5 RER1 ASAH1 HAP1 PDIA3 STAT3 NUP214 GINM1 SMG6 SLC16A3 RNF213 LIMS1 RFNG CD151 RRAGD ABHD5 RB1 FKBP15 SQSTM1 TEX261 DORIP1 NCBP2 PTP4A1 UBE2L3 ALDH3A2 H4C8 CYBC1 LGALS3BP RRAS TMX1 CD63 AEBP1 GSDMD MAP3K5 CANT1 CTSL LTBP1 NFKBIA RAP1B TSKU TAGLN2 ARHGAP12 OAS2 MATN2 APRT RHOA RBCK1 TGFB3 MAP4K1 MCUB TMEM150A TPD52L2 TP53I13 SSR3 IL1R1 MSN MTA2 RGL2 RO60 KCTD20 PLOD1 ABHD14B IFI44 BTN3A2 PTTG1IP FADS3 ANXA2 OGFR ADIPOR1 ABCA1 PHC2 DEPP1 CKS2 CAV1 LYN SYNM TARS1 NFKB2 METRNL CFAP90 PDLIM1 CDV3 ORMDL2 EIF1 NFATC2 LAP3 NEK9 SLC35A4 AIFM2 LBR RIGI GLIS3 GCK RAF1 TMED5 RBM22 ST6GALNAC4 TMEM216 EHD2 GNAI2 TPP1 CIB2 COL6A1 MR1 SUPT6H IFITM1 WASF2 TTC7A TAB2 IGFBP4 DERL1 CHMP1A NQO1 GCN1 EMC8 DHX34 MGAT1 TMEM176A EMILIN1 TRIM28 PI16 SHISA5 TRIM69 C1orf198 CIAO2A CYB5B MAF1 MYL3 PSME1 RHOC SIGIRR DCAF5 CPNE1 POFUT2 APOC1 YBX3 DHRS3 DPYSL3 CLN5 TP53I3 BLVRB COQ8B NXN MCM6 HS1BP3 ARF4 TIMP1 VSIR PRDX4 TKT SHISA4 SHC1 IFITM2 PGAP6 CREG1 TSEN34 PLPP4 MCCC2 SLC25A28 IDH1 SP110 KMT2A PATL1 SAMD4B RAP1A ARPC5 STEAP3 PHACTR4 QPRT WDR1 GNB2 CD59 FN1 NPC2 NBEAL2 CEBPD RFLNB IFIT3 CKLF CAPG EVA1B NRP1 PDLIM5 CDK2AP2 CREB1 RASD1 SSC5D RBMS3 WAPL FAM117A NES FAM20C ANXA5 EIF4EBP1 GNA13 NUPR1 MPZL1 ATP5MC2 IFNGR2 SEC11A FEM1C CALCOCO2 NFATC3 P4HB TMBIM1 KDELR2 ZNF395 CD44 CCDC50 TUBB6 NBEAL1 PARD3 CXorf38 EMP3 OSGIN1 CD276 TMEM255B PSMB8 C6orf89 SPHK1 TSPO VWA5A ZNF394 GALM LSAMP ZFP36L1 GBP2 ZNRF2 DDO SLC2A4RG APLNR CBL PARP12
Column: ncomms10717-s3.xlsx-ASD_CoexUp_M5_Gupta-Description
Caption: Supplementary Data 2Tables for all ASD-risk and ASD-associated gene sets tested for enrichment of sex-differential expression

Genes (712): SLCO4A1 PLXDC2 TSPAN33 RIGI NELFCD ATOH8 TM9SF1 SURF4 ST6GALNAC4 SEC11A ITPRIP CREB5 NPC2 CYB5R3 LMNA BLVRB CTSZ TRMO SUPT6H PDLIM5 PPDPF ZFHX3 SLC16A3 APOC1 CTSL PHKG1 UBALD2 CXorf38 CAPG SHISA4 IDNK ASCC2 CYB5B OGFR IQGAP1 IFI27 ADGRL3 COPZ1 NQO1 ATRAID POLDIP3 GFAP LTBP1 PTCD2 H4C8 P4HB C1QL1 FHL3 CCND3 ZNF568 PABPC1 PKN1 FAM89A IFNGR1 SHKBP1 BAZ1A TSPO NAA38 ZC3HAV1 DEPP1 DCAF5 PTPN21 DENND2B NECAP2 BTG1 RFLNB NAGA CHSY1 PLPP5 PIK3IP1 CHST3 MED16 NRM TTC31 ELL2 LAMC3 C1S TSKU CDK2AP2 IDH1 SEC11C ANO6 MIER1 PTBP1 NBEAL1 TMEM216 EMP1 BCL7C RTL8B GMPR B4GALT4 GMFB CLN5 STAT1 TP53I13 EMP3 RNF103 PARD3 SCAMP3 ANXA2 EMILIN1 A4GALT PRR14 GFPT2 POU2F2 TNFRSF1A VAT1 TAPT1 S100A10 SLC3A2 TAP2 DMPK TYK2 TAP1 NFKB2 GNG11 TIMP1 TMEM150A PRR11 TMX1 ORMDL2 SNAP23 TRIM69 H1-2 LRRC32 SLC49A3 MIF4GD RAB10 LATS1 KCNJ8 TXNIP PDLIM2 HS1BP3 TMEM248 PML TGFB3 RASD1 MX1 IFI35 MX2 ECHDC3 SEC13 NES RRAGD C5AR1 GUSB NME6 GSTK1 CAVIN3 FKBP15 CEBPD FAM20C RELA SIL1 G6PD EDEM2 MGME1 GINM1 TPP1 JAK1 CTSA FEM1C CREM SMC4 DRAM2 C6orf89 KATNA1 PLPP4 ZDHHC12 ABHD4 CXCL16 QPRT HSD3B7 SERPINB6 TP53RK TSPAN31 NFATC3 IMPDH2 PSMB9 STK38 ASAH1 SLC2A4RG CHMP1A CIMAP3 GYG1 INTS9 PDLIM4 BIRC2 FBXO6 ERLIN2 ARF4 WAPL MAP4 PLOD2 MAD2L2 SLC11A1 TRIM28 RPN1 MED28 APLNR RBM22 CMTM6 PCGF5 VKORC1 SNX29 CYBC1 HDAC7 DERL1 AIFM2 TOB2 RAB20 NFKBIA MAP4K1 APOL6 CCT5 HSPB1 CAV1 SLC25A1 LIMD1 COLEC12 STYXL1 BTF3 MCL1 SHC1 NHS NUCB1 GLIPR2 CDC42EP5 FCGRT ATP6V1C2 REST BCL6 GCN1 SERPING1 SDCBP CDKN2A MAP3K5 PFKFB3 LSAMP EVA1B COQ8B CIAO2A SAMHD1 TMEM176A HAP1 SDF4 BCL3 RGL2 AGTRAP PRELP BAG3 RGS3 LACTB BTN3A2 PLCE1 TMBIM1 KHNYN CSNK2A1 KDELR2 FABP5 CCDC90B BST2 MFSD1 PDIA3 OSGIN1 TRIM21 PLAAT4 PYROXD2 CCDC163 COL6A2 MAF1 IFI44 TRIM56 IFIT3 PSME1 SPATA13 SSC5D HAMP HSPA5 ISG20 NFATC2 FAM111A SLC12A7 TRIM47 HMGN1 ATL3 YTHDF1 STAT3 METRNL PHYKPL MAPKAPK2 STAT2 MCM5 SLC9A9 OAS3 AEBP1 PNRC1 KRTCAP2 CD44 RRAGC C1R STEAP3 KIAA0586 LMO2 TARS1 CLDN5 CBR3 CD59 PCSK5 RAP1A APRT CANT1 CRISPLD2 NR1H3 IL6ST UBE2I SHISA5 SERPINB1 IFITM3 SORBS1 SSR3 CD63 MGAT1 RTF2 SUPT4H1 MR1 DPYSL3 ARPC5 ARHGAP12 COMMD6 POLR2G EMC8 BCO1 MCUB CCDC50 DIPK2B SMIM29 TUBB6 JMJD6 TKT DCAF13 MYL12A CBFB DCAF12 DNAJB1 PARP10 IGFBP4 IFITM1 EIF4EBP1 SLC35A4 RELB DAD1 WDR1 ZNF395 FAM120AOS ROM1 PATL1 DHRS7 RALGAPA2 NCBP2 GMNN IKBKE TXNRD1 DRAM1 PREB ELOVL5 TMEM260 CBL ZNRF2 RAP1B RNF213 ANXA5 CHI3L1 F11R ALDH3A2 GCK OSBPL11 TPST1 HSF1 SEC23B GUCD1 MKNK2 ENTPD1 CD151 UNC13D SAMD4B GYPC KCTD20 ANXA1 COL4A1 GALNT2 RBMS3 PALLD SCAMP2 PLOD1 TMED5 PXN LIMK2 OAS2 IFNAR1 P4HA2 TSPAN4 TFG MYL3 GLMP FAM117A SH3BGRL3 UBE2L3 H2BC5 VPS35L PCBD1 EML3 UBE2L6 GYG2 RER1 COTL1 SNRPA BGN GABARAP ARHGEF6 CTSD LSM2 NEK9 GLG1 SERTAD3 MAOB ID3 ZNF561 TPT1 RFNG VSIR DYNC1I2 GANC NIFK PYCR1 PRKX ALG12 SMG6 CDV3 RBCK1 HVCN1 PRDX4 GPC4 UPF1 TYMP TMEM176B GALM DTX3L MCM6 FGFR1 HADH CACFD1 NXN DHRS3 MAFF DELE1 MTHFD2 IFI6 CANX CRTC2 OAS1 CKLF FLNA HSP90B1 PHB1 CPNE1 SIGIRR LYN POFUT2 HELZ ADIPOR1 CREG1 CLK3 CTBP2 GSDMD TRIM22 TMED10 CD99 COL6A1 IFI44L VIM ABCA1 RO60 EIF3H PARP14 TRIP12 ZNF394 ABHD14B YIPF6 ATF7 GNAI2 SEC22B HLA-F NAMPT HEBP2 GNB2 RNASEH2A SLC7A5 TMEM255B MATN2 DCAKD STAT5A PRRX1 FAM181A ITPKC NRP1 JAGN1 DNAJC15 MSN DDO CALU GTF2E2 CSTB LAP3 ID1 ELOA TAB2 IL17RA TK1 MLEC MVP POR MEST ALDH16A1 WWTR1 SMAD4 FTL CADM1 ME1 TAF10 HAUS4 SP110 RXRA PGAP6 C1orf198 ACTR3 TRAF3IP2 RB1 GLIS3 MAP3K2 NUPR1 BTN3A1 UHRF2 LTBR SLC25A39 GPER1 CLN3 EIF1 UBE2H PLAUR FNDC3A PI16 LHFPL6 ACTG1 C12orf75 PLSCR1 MPZL1 SLC35F5 SOCS6 ISG15 EFNB1 COL4A2 FN1 STOM SERP1 CD276 SOD2 IGFBP5 NBEAL2 PTP4A1 ITGB4 CALCOCO2 IFITM2 ETNK2 VAMP5 ALCAM PLIN3 IRF7 MT1M LIX1L SQSTM1 H3-3B SPP1 IL1R1 SPHK1 MTA2 PIM1 PIEZO1 EHD2 ABHD5 HMOX1 HEATR5A ATP5MC2 VASP TRIP10 IFIT1 CMTM3 LAPTM4A MOB3A ZNF766 PDPN TIMP2 TMCO1 CRLS1 RBPMS PHC2 MCCC2 WASF2 KDELR1 SLC25A28 ARSA ITGB8 TSEN34 GBP2 SNX19 TTC7A GGT5 TM4SF1 ZNF302 TNIP2 YBX3 PARP12 CIB2 SELENON PLIN2 SP100 INTS4 RAF1 TAGLN2 DHX34 NPL S100A6 ZFP36 SLC39A1 KCNN3 MDK PSD4 COPS8 TP53I3 TSPAN11 YBX1 IFI16 HMGB2 HLA-A FRMD8 HELZ2 PSMB8 ZNF480 SYNM TPD52L2 TGFB1I1 IFIT2 SF3A2 GLIS2 ZNFX1 STARD8 POMT2 RHOC DORIP1 SMAD9 GNA14 MAVS KIAA1958 CTNS LMOD1 LGALS3BP PHACTR4 CREB1 PTTG1IP ACKR3 GNA13 RNPEPL1 RHOA PDLIM1 PGD ZFP36L1 PLEKHA4 TRIM27 FADS3 PGGHG AQP1 VWA5A TRDN KMT2A TMA16 KCTD11 RIPK2 HNRNPC RRAS PAK4 CFLAR CFAP90 PHF11 GADD45A TMED9 BACE2 TEX261 LBR SMAD2 CKS2 JAG1 CDKN1A STT3A NUP214 SLC8B1 PPIB SBNO2 SAP30BP IRAK4 LIMS1 GSTP1 IFNGR2
Column: ncomms10717-s3.xlsx-ASD_CoexUp_M5_Gupta-Genes_belonging_to_ASD-associated_co-expression_module_M5_which_has_higher_expression_in_ASD_than_control_cortex_Gupta_et_al_2014
Caption: Supplementary Data 2Tables for all ASD-risk and ASD-associated gene sets tested for enrichment of sex-differential expression

Paper: PMC4762891 (part 8 of 8)
